Gene lists read by software from the paper's tables and supplementary files (Rummagene). Names were converted to human gene symbols, whatever the organism studied; row order is not kept.

Genes (7): SMARCA2, ACTB, VIL1, SMARCA4, STAT1, MUC2, LGR5
Column: 41419_2020_Article_2263.nxml--Gene_name
Caption: For cell lines, total RNA was isolated using RNeasy Mini Kit (cat# 74**1**)  Universal ProbeLibrary RT-qPCR assays used in this studyBCL-GSBCL-GLSTAT1p65/RelABRMBRG1LGR5MUC2VIL1ACTB

Paper: PMC6985252
